Gene lists read by software from the paper's tables and supplementary files (Rummagene). Names were converted to human gene symbols, whatever the organism studied; row order is not kept.

Genes (5): GTPBP1, GP2, GP6, CD36, GP5
Column: pharmaceuticals-18-00290.nxml-Table_8-Group_Name

Paper: PMC11946831
